Paper: PMC12142519 (part 1 of 2)
Gene lists read by software from the paper's tables and supplementary files (Rummagene). Names were converted to human gene symbols, whatever the organism studied; row order is not kept.

Column: mmc3.xlsx-Table_2A-Supplementary_Data_2A_HIV_HAND_vs_Uninfected_controls
Genes (1510): AAK1 ABCA1 ABCA10 ABCB1 ABCC1 ABCC8 ABCE1 ABCG1 ABCG2 ABHD3 ABI3BP ACSL1 ACTB ACTG1 ACTL6A ACTL6B ACTR2 ADA2 ADAM23 ADCY1 ADGRL1 ADGRL3 ADM ADORA1 ADORA3 ADPGK ADRB1 ADRB2 ADTRP AEBP1 AFAP1L2 AFF1 AFTPH AGAP2 AGFG1 AGO1 AGO2 AHR AIF1 AKAP10 AKT3 ALDH3A2 ALDH5A1 ALDOC ALMS1 ALOX5 ALOX5AP ALPK1 AMD1 AMIGO1 AMPH AMY2B ANGPT1 ANKFY1 ANKH ANKRD10 ANKRD28 ANKRD30B ANKRD34A ANKRD36B ANKRD9 ANO3 ANO4 ANO6 ANOS1 ANP32B ANXA1 ANXA2 ANXA5 ANXA8 APC APLNR APOBEC3A APOBEC3B APOBEC3C APOBEC3F APOBEC3G APOBEC3H APOC1 APOC2 APOL2 APOL6 APPBP2 AQP1 ARF3 ARFGAP3 ARFIP1 ARHGAP17 ARHGAP18 ARHGAP30 ARHGDIB ARHGDIG ARHGEF9 ARID5B ARPC3 ARPC4 ARPP21 ASAH1 ASXL2 ATCAY ATF4 ATG13 ATG7 ATP10A ATP11A ATP13A3 ATP1A3 ATP2B1 ATP2B2 ATP2B3 ATP6AP1 ATP6V0E1 ATP6V1G2 ATP8A2 ATRAID ATRNL1 ATRX AXIN2 AZGP1 B2M B3GAT1 B3GAT3 B3GNT5 B4GALT1 B4GALT6 BACE2 BANF1 BAZ1A BBLN BBOX1 BCAS1 BCAS4 BCL11A BCL11B BCL2A1 BCL6 BHLHE41 BIRC2 BIRC3 BIRC6 BLOC1S1 BMP2K BNIP2 BOD1 BRINP2 BST2 BTF3L4 BTG1 BTG2 BTK BTN3A1 BTN3A2 BTN3A3 C10orf90 C11orf71 C1GALT1 C1QA C1QB C1QC C1S C1orf115 C1orf162 C1orf174 C21orf91 C3AR1 C4A C5AR1 C5orf15 CA10 CA2 CABLES1 CABP1 CACNA1A CACNA1B CACNA1E CACNA1I CACNA2D3 CACNG3 CADPS CADPS2 CALB1 CALCOCO2 CALM1 CALM2 CALM3 CALR CAMK2A CAMK2B CAMK2D CAMK2G CAMK2N2 CAMKV CAP2 CAPG CAPN3 CAPS CARD8 CARS1 CASK CASP1 CASP7 CAST CBLN2 CBLN4 CBR1 CCDC7 CCDC88A CCK CCL2 CCL8 CCN1 CCNA2 CCNK CCPG1 CCR1 CCT3 CCT7 CD14 CD163 CD226 CD2AP CD300A CD300LF CD44 CD47 CD53 CD63 CD69 CD74 CD86 CD9 CD99 CDC42 CDC42EP1 CDH18 CDH5 CDH6 CDK14 CDK5R1 CDK5R2 CDKN1A CEBPB CELF2 CELF3 CELF4 CELF5 CEP126 CEP55 CERCAM CERS2 CFAP43 CFAP70 CFAP95 CFDP1 CFH CFI CFLAR CH25H CHD5 CHD9 CHGA CHGB CHM CHN1 CHN2 CHSY1 CIAO2A CIITA CKLF CLCA2 CLCA4 CLDN23 CLEC2B CLEC7A CLIC1 CLIP4 CLK1 CLMN CLU CMPK2 CMTM3 CMTM7 CNDP1 CNNM1 CNOT2 CNTN1 CNTN4 CNTNAP2 CNTNAP4 COG5 COTL1 COX7A1 CP CPLX1 CPLX2 CPNE4 CPOX CPVL CR1 CRB1 CREB5 CREG2 CRISPLD1 CROCC CRTAP CRYM CSF1R CSF2RB CSMD1 CSNK1A1 CSPG5 CSPP1 CSRP1 CSTA CSTB CTBS CTNNA1 CTNND2 CTSB CTSC CTSD CTSL CTSS CTSZ CTTNBP2NL CUX2 CWC27 CXCL16 CXCL2 CXCR4 CYBB CYBRD1 CYP27A1 CYP46A1 CYRIB CYTIP CYYR1 DAB2 DACH2 DBR1 DCAF16 DCLK1 DCN DDB2 DDIT3 DDN DDR1 DDR2 DDX59 DENND4A DEPP1 DERL2 DHX15 DIO2 DIP2C DIPK1A DIPK1B DIRAS2 DISP1 DLGAP2 DMTN DNAJB11 DNAJC15 DNALI1 DNM1 DNM3 DOCK5 DOCK8 DOK3 DOK4 DPP6 DPYD DRAM2 DRC11 DRD2 DSE DTNA DTX3L DUSP1 DYNC1I2 DYNC1LI2 DYNLT1 EAPP ECM2 EDN1 EED EEF1A1 EEIG1 EFEMP1 EFHD1 EFNA1 EFNA5 EIF1 EIF1AY EIF2AK2 EIF3D EIF4A1 EIF4B EIF4E EIF5A2 EIF5B EIF6 ELAVL2 ELAVL4 ELF1 ELF2 ELL2 ELMO1 ELMOD1 ELOVL1 ELOVL4 ELOVL7 EMP1 ENAH ENC1 ENO1 EPAS1 EPCIP EPHA4 EPHA7 EPSTI1 ERAP1 ERAP2 ERICH3 ERO1A ERP44 ESCO1 ETV1 ETV5 EVI2B F11R F3 FAABTP FABP3 FAM111A FAM153A FAM162A FAM20C FAM221A FAM222A FAM76B FAM81B FAM91A1 FANCF FARP1 FAS FAT3 FAXC FBXL16 FBXO41 FBXO7 FBXO8 FBXW7 FCER1G FCGBP FCGR1A FCGR2A FCGR2B FCGR3B FCHO2 FEZ1 FEZF2 FGD2 FGF12 FGF13 FGL2 FLRT2 FNBP4 FNDC3B FNIP1 FNTB FOS FOSL2 FOXG1 FOXO4 FOXQ1 FPR1 FRMD5 FRMD8 FSCN1 FTL FUT1 FYB1 FZD5 GABBR1 GABBR2 GABRA1 GABRB2 GABRB3 GABRG2 GABRR1 GAD1 GAD2 GADD45A GALNT10 GALNT15 GALNT17 GALNT7 GAP43 GAPDH GBE1 GBP1 GBP2 GBP3 GBP5 GDA GDAP1 GEMIN8 GIMAP2 GIMAP4 GJC1 GK5 GLB1L3 GLIS3 GLRB GLRX GLS GLT8D1 GM2A GNAI3 GNAQ GNB4 GNB5 GNG3 GNPTAB GNS GOLGA8B GOPC GPAT4 GPM6A GPNMB GPR158 GPR176 GPR183 GPR65 GPR85 GPX1 GPX3 GRAMD2B GRIA1 GRIA2 GRIA3 GRIK2 GRIK5 GRM1 GRM5 GRM7 GSDME GSN GSTO1 GSTP1 GUCY1A2 GYG2 H3-3B H3C6 HACD4 HAVCR2 HBA1 HBA2 HBB HCLS1 HCN1 HERC5 HERC6 HERPUD1 HEXB HHATL HIF3A HIPK2 HK2 HLA-A HLA-B HLA-C HLA-DMA HLA-DMB HLA-DOA HLA-DPA1 HLA-DPB1 HLA-DQA1 HLA-DQB1 HLA-DRA HLA-DRB1 HLA-DRB4 HLA-E HLA-F HLA-G HLF HMOX1 HNMT HNRNPA1 HOMER1 HOXD3 HPCA HPCAL4 HPS3 HS3ST4 HS6ST2 HS6ST3 HSP90B1 HSPA5 HTATIP2 HTR2A HTR4 HUWE1 HYPK IARS1 IDS IER3 IFI16 IFI30 IFI44 IFI44L IFI6 IFIH1 IFIT1 IFIT2 IFIT3 IFIT5 IFITM1 IFITM3 IFNGR1 IFNGR2 IFNLR1 IFT80 IGF2R IGL IKZF1 IL10RA IL10RB IL12RB1 IL13RA1 IL17D IL18 INA INSR INTS10 IP6K3 IPCEF1 IRAK2 IRF2 IRF2BP2 IRF7 IRF8 IRF9 ISG15 ISG20 ITGAL ITGAM ITGAX ITGB2 ITGB4 ITGB5 ITM2A ITPKB ITPR2 IVNS1ABP JAG1 JAG2 JCAD JMJD6 JPH3 JPH4 KALRN KAT7 KCNA1 KCNAB1 KCNAB2 KCNC4 KCNH7 KCNIP4 KCNJ10 KCNJ4 KCNK10 KCNMA1 KCNMB4 KCNN3 KCNQ2 KCNQ5 KCNS1 KCNS2 KCNV1 KCTD7 KDM3A KDM6A KIAA0513 KIAA1217 KIAA1549L KIF21A KIF21B KIF5A KLF3 KLF6 KLHL21 KLHL32 KLK6 KMT2E KRT222 L1CAM L3MBTL4 LAIR1 LAMP1 LAMTOR3 LAP3 LAPTM5 LARP1B LARP4 LARP6 LARS1 LAT2 LATS2 LBR LCP1 LCP2 LDB2 LDLRAD4 LEF1 LEPR LGALS3 LGALS3BP LHFPL2 LILRA2 LILRB1 LIMS1 LITAF LMO2 LMO3 LMO4 LNX1 LONRF2 LPAR5 LPAR6 LPXN LRATD1 LRFN5 LRIF1 LRIG1 LRP10 LRP8 LRRC1 LRRC4C LRRFIP1 LRRN3 LST1 LTBP1 LTV1 LY86 LY96 LYN LYPLAL1 LZTS1 M6PR MACROH2A1 MAFB MAFF MAG MAGEE1 MAL2 MAN1B1 MAN1C1 MAN2A1 MANF MAOB MAP2 MAP3K2 MAP3K20 MAP3K7 MAP3K9 MAP4 MAP9 MAPK11 MARCHF2 MARCHF8 MAT2A MATN2 MBNL1 MBP MCL1 MCPH1 MCTP1 MCUB MECOM MED16 MEF2A MEF2B MEF2C MEGF10 MEST METTL18 MFAP3L MGST1 MICAL2 MICB MITD1 MKLN1 MLLT10 MLLT11 MOB1A MOBP MOG MOV10 MPHOSPH8 MPPED1 MPPED2 MRAP2 MRPS18B MS4A14 MS4A4A MS4A6A MS4A7 MSANTD2 MSN MTHFD2 MTUS1 MTUS2 MUC8 MVB12A MX1 MX2 MYCBP2 MYD88 MYH10 MYLK MYO1B MYO6 MYOF MYRIP MYT1 MYT1L N4BP1 NAA15 NABP1 NADK NAGK NAMPT NAP1L2 NAP1L3 NAP1L5 NAPB NCALD NCAM1 NCDN NCK1 NCKAP5 NCR3LG1 NDRG2 NDRG4 NEDD1 NEFH NEFL NEFM NEGR1 NEK1 NEK3 NELL1 NELL2 NET1 NETO1 NEURL1 NFE2L2 NFKBIZ NGEF NGFR NIBAN1 NIPAL2 NLRC5 NMI NMNAT2 NOC3L NOD2 NOG NOTCH3 NPC2 NPL NPTX1 NPTX2 NPY NPY1R NR2F1 NR2F2 NRAS NREP NRGN NRIP3 NRN1 NRSN1 NRXN1 NSF NSG1 NSG2 NTN4 NTNG2 NTRK2 NUDT11 NUFIP2 NUPR1 OAS1 OAS2 OAS3 OASL OAZ1 OGFOD1 OLFM1 OLFM3 OLFML3 OPCML OR7A5 OSBPL10 OSBPL11 OSBPL9 OSTM1 OTUD1 P2RY14 P4HA1 PACSIN1 PAF1 PAG1 PAK1 PAK3 PAK5 PAK6 PAN2 PAPLN PAPOLA PAQR6 PAQR8 PARM1 PARP12 PARP14 PARP4 PARP9 PARVG PCBP1 PCDH7 PCDHB4 PCGF5 PCID2 PCLO PCNA PCNX4 PCP4L1 PCSK1 PCSK1N PCSK2 PCSK6 PDCD10 PDCD6IP PDE4DIP PDE7A PDIA3 PDIA4 PDIA6 PDLIM1 PDLIM4 PDP1 PDPN PDS5A PDZD4 PECAM1 PEG3 PEX1 PFN1 PGGT1B PGM2L1 PGPEP1 PHC2 PHF13 PHLDB1 PHYHIP PICALM PIGK PIGU PIK3AP1 PIK3C3 PIM1 PIM3 PIR PITPNM3 PKIA PKP4 PLA2G4C PLA2G7 PLAAT3 PLAAT4 PLAGL1 PLCB1 PLEK PLEKHA6 PLEKHF2 PLEKHG4 PLEKHH1 PLOD2 PLPPR4 PLSCR1 PLXDC1 PLXND1 PMP22 PNRC1 POLDIP3 POLI POLR3G PPFIA4 PPIA PPIB PPIF PPP2R1B PPP2R2A PPP3CA PPP3CB PPT1 PRCD PRDX1 PRDX4 PREX1 PRICKLE1 PRIMA1 PRKAR1B PRKCB PRMT3 PRMT5 PRRT1 PRRT2 PRRT3 PRUNE2 PRXL2A PSAP PSD PSEN1 PSMA3 PSMB1 PSMB2 PSMB3 PSMB6 PSMB8 PSMB9 PSME1 PSME2 PSME4 PSMG2 PSRC1 PSTPIP2 PTER PTGER4 PTGS1 PTPN13 PTPN2 PTPN5 PTPRC PTPRG PTPRN2 PTPRT PTTG1IP PXDC1 PXK PYGL QDPR RAB10 RAB11FIP3 RAB11FIP4 RAB13 RAB26 RAB29 RAB3A RAB3IP RAB40B RAB6B RAB8A RAB9A RAB9B RAC2 RAP1A RAP1GAP RAP1GAP2 RAP2B RAPGEF4 RAPGEFL1 RAPH1 RASD2 RASGRP1 RASL11B RBBP6 RBFOX1 RBFOX3 RBM3 RBM5 RBM7 RBMS1 RBMXL1 RBX1 RCN1 RELA RER1 REXO2 RFFL RFTN1 RGS1 RGS4 RGS5 RGS7 RGS7BP RIGI RIMS1 RIMS2 RIMS3 RIT1 RMND5A RNASE1 RNASE4 RNASE6 RNASEL RNF130 RNF149 RNF182 RNF213 RNPC3 ROBO2 ROBO4 RORB RP2 RPH3A RPL10 RPL29 RPL37 RPLP0 RPRML RPS6KA1 RRAGC RRM2B RSAD1 RSAD2 RSU1 RTF1 RTP4 RTRAF RUBCNL RUFY3 RUNDC3A RUNDC3B RUNX1 RUNX2 RYBP RYR2 S100A10 S100A11 S100A4 S100A6 S100PBP SALL1 SAMD9 SAMD9L SAMHD1 SAMSN1 SAP18 SAP30 SAR1B SASH3 SAT1 SAV1 SCIN SCN2A SCN2B SCN3B SCN8A SCO2 SCPEP1 SEC61B SELPLG SEMA3G SEMA4C SEMA6A SEMA6B SERF1A SERINC3 SERINC5 SERP1 SERPINA1 SERPINA3 SERPINB1 SERPINB6 SERPING1 SET SEZ6L SF3B1 SF3B3 SGK1 SGK3 SGSM1 SH3GL2 SH3GLB1 SH3KBP1 SH3PXD2A SH3PXD2B SHANK2 SHC3 SHISA5 SHISAL1 SHMT2 SHROOM4 SIGLEC1 SIGLEC7 SIGLEC8 SKAP2 SLA SLAMF8 SLC11A1 SLC12A5 SLC15A4 SLC16A1 SLC16A3 SLC17A7 SLC22A15 SLC22A23 SLC25A18 SLC25A23 SLC25A24 SLC25A30 SLC26A9 SLC30A10 SLC30A7 SLC31A2 SLC35D2 SLC35F1 SLC39A10 SLC39A12 SLC39A14 SLC44A1 SLC44A3 SLC4A4 SLC4A5 SLC5A11 SLC60A1 SLC6A15 SLC7A7 SLC8A1 SLC9A9 SLFN11 SLITRK5 SMAD1 SMCHD1 SMG1 SMIM43 SNAP25 SNAP91 SNCA SNCB SNRPN SNX14 SNX19 SNX20 SOAT1 SOCS3 SOCS6 SOD2 SORBS2 SORCS1 SORT1 SOWAHC SP100 SP110 SPATA13 SPATA2 SPATS2L SPG11 SPOCK2 SPON1 SPP1 SPPL2A SPRY4 SPSB1 SPTAN1 SPTLC2 SPTSSA SQOR SQSTM1 SRD5A3 SRGN SRRM1 SRRM4 SRSF3 SRSF7 SRSF8 SSH2 SSR1 SST SSTR2 SSX2IP ST18 ST6GAL2 ST6GALNAC5 ST8SIA3 ST8SIA4 STAT1 STAT2 STAT3 STAU2 STC1 STEAP2 STMN2 STOM STON2 STRBP STX1A STX6 STXBP1 SUCLG2 SUGT1 SULT4A1 SUMF1 SUN2 SURF4 SUSD4 SUSD5 SV2A SV2B SV2C SVOP SYK SYN1 SYN2 SYNGR1 SYNGR2 SYNGR3 SYNPO SYNPR SYNRG SYP SYT1 SYT13 SYT4 TAC1 TAF7 TAFA1 TAFA2 TAGLN2 TAGLN3 TAP1 TAP2 TARS1 TBX3 TCAIM TCF12 TDRD6 TEK TES TESPA1 TET2 TEX261 TF TFEC TFRC TGFB2 TGFB3 TGFBI TGFBR1 TGM2 THEMIS2 THY1 TIA1 TICAM2 TIE1 TIFA TIMP1 TIMP3 TIPARP TKT TLL2 TLR1 TLR2 TLR7 TMBIM1 TMCO1 TMED10 TMED5 TMEM106B TMEM140 TMEM144 TMEM151B TMEM248 TMEM33 TMEM35A TMEM45A TMEM52B TMEM59 TMPRSS5 TMTC2 TMTC4 TNC TNFAIP2 TNFAIP8 TNFRSF10B TNFRSF1B TNFSF13B TNPO1 TOB1 TOX TPP1 TPST1 TRAK2 TREM2 TREX1 TRIM11 TRIM21 TRIM22 TRIM28 TRIM37 TRIM5 TRIM56 TRIM59 TRIM69 TRPC3 TSG101 TSHZ3 TSPAN13 TSPAN5 TSPAN7 TSPO TSPOAP1 TSPYL1 TSPYL2 TSR2 TTC9 TTC9B TTLL7 TUBA1C TUBGCP3 TULP4 TVP23B TXLNA TXNDC12 TXNDC15 TXNDC5 TXNIP TYROBP UBE2D1 UBE2I UBE2J1 UBE2L6 UBE2Z UBE3A UBQLN1 UCP2 UGCG UHRF2 UNC13A UNC13C UNC5D USP9X UTP25 UTY VAMP8 VAT1 VCAM1 VEGFA VIM VMP1 VPS13C VSIG4 VSNL1 VSTM2L VWA5A VWF WAC WARS1 WDR33 WDR49 WDR73 WIF1 WLS WNK1 WNT5A WWTR1 XAF1 XBP1 YBX3 YPEL4 YY1AP1 ZBTB21 ZBTB25 ZBTB38 ZBTB46 ZC3H12D ZC3HAV1 ZDHHC11 ZFP36 ZFP36L1 ZFP36L2 ZFR2 ZMAT1 ZMYM4 ZNF107 ZNF253 ZNF267 ZNF367 ZNF385B ZNF410 ZNF423 ZNF468 ZNF488 ZNF506 ZNF518A ZNF536 ZNF599 ZNF614 ZNF708 ZNF717 ZNF738 ZNF808 ZNF91 ZNRF2 ZXDA ZZZ3

Column: mmc3.xlsx-Table_2B-Supplementary_Data_2B_HIV_HAND_ART_vs_Uninfected_controls
Genes (241): ABO ACVR1C ADPGK AFG3L2 AGFG1 AGPAT1 AIF1L AKAP13 AMFR AMIGO2 AMZ2 ANKRD12 ANKRD36B ANKS1B ANOS1 ANP32A ANP32B APC AQP3 ARAF ARPC1A ARSB AZGP1 B2M BCAS1 BCKDHB BHLHE40 BOD1 BPTF BRD10 BTBD3 C17orf75 C1QBP C6orf62 CASP1 CBX5 CCDC7 CCDC88A CCN1 CD24 CDC42BPA CERS6 CHD9 COL20A1 CR1 CRYZ CUL2 CWC27 CX3CR1 CXCL1 CXCL2 CYRIB DCN DDX6 DEPP1 DIP2C DLG1 DNALI1 DPH3 DTX3L DUSP5 DYNLT5 EEA1 EEF1A1 EEF1D EEF1E1 EFHB EIF5B EPSTI1 ESCO1 ESF1 FAM167A FAM81B FDX1 FEZ1 FMN2 FOXO4 FXR1 FZD7 GLOD4 GOLGA8B GPI GPNMB H6PD HCLS1 HERC5 HERC6 HILPDA HINT3 HIPK2 HLA-B HLA-DQA1 HLA-DQB1 HNRNPM HSP90B1 IFI44 IFI44L IFIT1 IFIT3 INPP4A IRF9 IRS2 KIF21A KIF5B KLF6 LACC1 LCP2 LRRC34 LRRC3B LSG1 LYN MACROH2A1 MAFB MAGOH MAP1B MAP4 MBP MIS18BP1 MKX MOBP MRPL13 MTIF3 MUC8 MX1 MYT1 NANOS1 NAP1L1 NET1 NFIX NIPAL3 NIPSNAP3B NME7 NOTCH3 NR2F2 NSUN6 OAS1 OSBPL5 PAQR6 PARP14 PARP9 PCNA PDE1A PDE4DIP PDS5A PFKP PGPEP1 PKP4 PLAAT3 PLCH1 PLSCR1 PPAT PPIG PPM1H PRKCA PRPF40A PSMB3 PTGER3 PURA PXYLP1 RAB3IP RAB40B RBBP6 RBM8A RBMXL1 RCHY1 RECQL5 RFTN1 RGS3 RNPC3 RPL27A RPL29 RPS21 RPS29 RRP8 RSAD1 RSAD2 S100A7A SCAF11 SEMA3G SERINC3 SET SETD3 SH3PXD2A SHPRH SHQ1 SHROOM4 SKA2 SLC20A2 SLC2A5 SLC39A14 SLC6A15 SLC7A2 SMAD6 SMC3 SNX6 SOAT1 SP100 SPATA18 SSU72 STAT1 STMN4 SURF4 TAC4 TBXA2R TCAP TGFB2 TGFB3 THSD4 TIFA TKT TLE4 TMEM237 TMEM33 TMF1 TMT1A TNFAIP2 TOP1 TP53INP2 TPBG TPST1 TRAK2 TRIM4 TRIM52 TSR2 UBA52 UBE2I UGCG USP6 VAPB WDFY1 WNK1 WNT5A XAF1 ZBTB47 ZC3H12D ZFP36 ZNF397 ZNF423 ZNF468 ZNF587 ZNF830

Column: mmc3.xlsx-Table_2C-Supplementary_Data_2C_HIV_HAND_HIVE_vs_Uninfected_controls
Genes (1190): AAK1 ABCA1 ABHD17B ABRACL ACER3 ACKR3 ACOT7 ACSL1 ACSL4 ACSL6 ACTL6B ACTR10 ACTR3B ACYP1 ADAM22 ADAM23 ADAMTS1 ADAMTS18 ADARB1 ADCY7 ADCYAP1 ADGRB3 ADGRF5 AEBP1 AFF1 AGA AHNAK2 AK3 AKAP10 AMPH ANGPT1 ANGPT2 ANKRD10 ANKRD13A ANKRD29 ANLN ANO5 ANXA1 AP2S1 AP3B2 APOBEC3A APOBEC3B APOBEC3C APOBEC3D APOBEC3F APOBEC3G APOLD1 AQP1 ARG2 ARHGAP20 ARHGAP26 ARHGEF26 ARHGEF7 ARL4C ARL6 ARL8B ARMC8 ARMCX2 ARMCX4 ARPC5L ARPP19 ARPP21 ASNS ATP11A ATP11B ATP1A1 ATP1A2 ATP1A3 ATP2A2 ATP2B1 ATP2B2 ATP5F1A ATP5F1B ATP5F1C ATP5IF1 ATP5MC3 ATP6AP2 ATP6V0D1 ATP6V0E1 ATP6V1A ATP6V1B2 ATP6V1C1 ATP6V1E1 ATP6V1G2 ATP6V1H ATP8B1 ATRNL1 ATXN10 AZIN1 B2M B3GALNT1 B4GALT6 BANP BBX BCAT1 BCL2 BCL6 BCLAF1 BEND6 BEX1 BEX4 BEX5 BGN BLOC1S6 BMERB1 BMPR1B BMPR2 BOK BRWD1 BST2 BTBD10 BTN3A1 BTN3A2 BTN3A3 C11orf87 C1D C1QA C1QB C1QC C1QTNF4 C1R C1S C21orf91 C2orf80 C3 C3orf38 C5AR1 CA10 CAB39 CABP1 CACNA2D3 CACNB2 CADM1 CADM2 CADPS CADPS2 CALB1 CALD1 CALM1 CALY CAMK1 CAMK2A CAMK2B CAMK2D CAMKK2 CAMTA1 CAP2 CAPG CAPN3 CAPRIN1 CAPZA2 CAST CCK CCL2 CCL5 CCL8 CCN1 CCND2 CCNDBP1 CD14 CD163 CD200 CD2AP CD44 CD47 CD59 CD74 CD99 CD99L2 CDC42 CDC50A CDH13 CDH19 CDK13 CDK18 CDK5RAP2 CDKN1A CDS1 CEBPD CELF4 CEP15 CERS6 CFAP36 CFH CFLAR CH25H CHD1 CHGB CHI3L1 CHI3L2 CHL1 CHML CHN1 CHORDC1 CHRM1 CHRM3 CHST6 CHSY1 CHURC1 CIITA CIRBP CITED2 CLASP2 CLCA4 CLDN11 CLEC2L CLIC1 CLTC CLU CMAS CMPK2 CMTM6 CNIH3 CNKSR2 CNKSR3 CNOT2 CNR1 CNRIP1 CNTN1 CNTN2 CNTN3 CNTNAP2 COCH COL5A2 COPS4 COPS8 CORO1C COX11 COXFA4 CP CPNE4 CREB5 CREBRF CREG2 CRH CRYM CSNK1D CSRNP1 CTSC CTSS CTXN3 CUX1 CX3CR1 CXCL10 CXCL11 CXCL16 CXCR4 CYP26B1 CYP4X1 CYRIA DAAM2 DACH2 DAZAP1 DCAF6 DCLK1 DCPH1 DCUN1D1 DDR1 DDX3Y DDX60 DDX60L DEPP1 DGKB DICER1 DKK3 DLD DLGAP1 DLGAP3 DLX1 DMXL2 DNAJA2 DNAJA4 DNAJB6 DNAJC6 DNM1L DPP10 DPP6 DPY19L1 DPYD DRC11 DRD1 DRP2 DST DSTN DTNA DTX3L DUSP6 DYNC1I1 DYNC1LI1 EEF1A2 EFNA1 EFNA5 EGR1 EID1 EID2 EIF2AK2 EIF5A EIF5A2 ELF1 ELK3 ELL2 ELMOD1 ELOVL1 ELOVL4 EMP1 ENC1 ENO2 ENPP5 ENSA EP400 EPB41L3 EPDR1 EPHA4 EPHA5 EPHX4 ERBIN ERC2 ERICH3 ERMN ERMP1 ESRRG ETS1 ETS2 ETV1 EZR F11R FAHD1 FAM107B FAM131A FAM216A FAM3C FAR1 FAR2 FAXC FBXL16 FBXL3 FBXO32 FBXO9 FBXW12 FBXW7 FCER1G FGF12 FGF13 FGF14 FGF9 FGFR1OP2 FGL2 FHL1 FHOD3 FIGN FNDC3B FOCAD FOLR1 FOS FOXP2 FRAS1 FRMD4B FXYD7 FYN FZD3 G3BP2 GAB1 GABARAPL1 GABBR2 GABRA1 GABRA5 GABRB2 GABRB3 GABRD GABRG2 GAD1 GAD2 GADD45B GALNT15 GAP43 GARRE1 GASK1B GBP1 GBP2 GBP3 GBP5 GCDH GCH1 GDAP1 GHITM GIMAP6 GIMAP7 GJA1 GLCCI1 GLIS3 GLRB GLRX GLS GLS2 GNAI1 GNAL GNAO1 GNAS GNB4 GNB5 GNG2 GNG3 GNS GOLGA1 GOT1 GPNMB GPR137C GPR155 GPR158 GPR17 GPR22 GPRASP1 GPRASP2 GREM1 GREM2 GRIA1 GRIA4 GRIN1 GRIN2A GUCY1B1 GULP1 H1-2 H2AC6 H2BC5 HBB HERC5 HERC6 HIF3A HIGD1A HINT1 HIP1 HIPK2 HIVEP2 HLA-A HLA-B HLA-C HLA-DPA1 HLA-DPB1 HLA-DQA1 HLA-DQB1 HLA-DRA HLA-DRB1 HLA-E HLA-F HLA-G HLF HMGCLL1 HMGCR HMGCS1 HNMT HNRNPA2B1 HOMER3 HOOK1 HPCA HPCAL1 HPCAL4 HPRT1 HPS5 HS6ST2 HS6ST3 HSP90AB1 HSPA12A HSPA4L HSPA8 HTATIP2 HTR2C HYCC2 IARS1 ICAM2 ID1 ID4 IDS IER3 IER5 IFI16 IFI27 IFI35 IFI44 IFI44L IFI6 IFIH1 IFIT1 IFIT2 IFIT3 IFITM1 IFITM2 IFITM3 IFT80 IGF1R IGFBP2 IGL IL10RA IL13RA1 IL1R1 IL6R INA INO80D INPP5A INPP5F IRAK1 IRF1 IRF2BP2 IRF7 IRF9 ISCA1 ISCU ISG15 ISG20 ITFG1 ITGA6 ITPKB ITPR1 ITPR2 ITPRID2 ITPRIPL2 ITSN1 JAG1 JAZF1 JMJD6 KALRN KANSL1 KAT2B KAT6A KCNAB1 KCND2 KCND3 KCNIP2 KCNJ3 KCNJ4 KCNK1 KCNMB4 KCNQ5 KCNV1 KCTD20 KDSR KIAA0930 KIF1B KIF3A KIFAP3 KISS1R KITLG KIZ KLC1 KLF10 KLF2 KLF6 KLHL32 KLHL6 KMT2E KRT222 LAMP1 LAPTM4B LAPTM5 LATS2 LCOR LCORL LCP2 LDB2 LDHA LGALS3BP LGALS8 LHPP LIFR LILRA2 LILRB1 LIMD1 LIMK2 LMBR1 LMO2 LONRF2 LPAR1 LPCAT4 LRIG1 LRP12 LRRC2 LRRC7 LRRFIP1 LY6H LY96 LYZ LZTFL1 MAF MAFB MAFF MAFK MAGED1 MAGEE1 MAGI3 MAL2 MAML2 MAN1B1 MAN2A1 MAP1B MAP2K1 MAP2K3 MAP2K4 MAP4 MAP4K4 MAP4K5 MAP7D2 MAP9 MAPK8IP2 MAPK9 MAPRE3 MARCHF2 MARCHF8 MARK1 MBD2 MBD6 MBNL1 MBP MCF2 MCL1 MCTS1 MDH1 MDH2 MED13L MED16 MEF2C MGAT4B MICAL2 MIGA1 MKKS MKRN1 MLLT11 MOAP1 MOBP MOG MOV10 MOXD1 MPC2 MPHOSPH8 MPPED1 MRAP2 MRPL15 MRPL3 MRPS23 MS4A4A MS4A6A MS4A7 MSR1 MTHFD2 MX1 MX2 MYO1D MYO5A MYOT MYT1L N4BP1 N4BP2L2 NAMPT NAP1L2 NAP1L3 NAP1L5 NAPG NAV2 NBEA NCALD NCDN NDFIP1 NDFIP2 NDRG3 NDRG4 NDUFAB1 NDUFAF6 NECAB1 NECAP1 NEDD9 NEFH NEFL NEFM NEGR1 NELL1 NELL2 NETO2 NFIL3 NFKBIA NGEF NIPAL2 NIPSNAP3A NKIRAS1 NKX2-2 NLK NLRC5 NME7 NMI NMT2 NPTX2 NPY NR2F2 NRBF2 NRG1 NRGN NRIP3 NRN1 NRSN1 NRXN1 NRXN3 NSF NSG1 NSG2 NTN4 NTRK2 NUB1 NUDT11 NUDT21 NUFIP2 NUPR1 NWD2 NXPH1 OAS1 OAS2 OAS3 OASL OCIAD1 OLFM2 OLFM3 OLIG2 OLR1 OPN3 OTUB1 OTUD6B OXCT1 OXR1 P2RX7 P2RY12 PAF1 PAFAH1B1 PAIP2B PAK1 PALLD PALM2AKAP2 PARM1 PARP10 PARP12 PARP14 PARP9 PAX6 PCDH20 PCDH7 PCDH8 PCDHB10 PCLO PCMT1 PCP4 PCP4L1 PCSK1 PDCD4 PDCD7 PDE10A PDE4DIP PDLIM1 PDLIM2 PDP1 PDYN PECAM1 PENK PEX11B PFKFB3 PFKM PFKP PFN2 PGAP4 PGK1 PGM2L1 PGRMC1 PHF14 PHLDA2 PI4KA PID1 PIGG PIP5K1B PKIA PKP4 PLA1A PLA2G7 PLAAT4 PLAGL1 PLCB4 PLCL2 PLCXD3 PLEKHB2 PLEKHH1 PLK2 PLPPR4 PLSCR1 PLSCR4 PLXNA1 PLXND1 PNISR PNMA1 PNMA2 PNMA8A PODXL PPA2 PPFIA1 PPFIA2 PPIA PPID PPM1E PPM1K PPP1R12A PPP1R14A PPP1R2 PPP3CA PPP3CB PPP4R4 PPTC7 PRDM2 PREPL PRICKLE1 PRKCB PRKCG PRNP PRPF40A PRPS2 PRRT1 PSMB8 PSMB9 PSPH PSRC1 PTAR1 PTBP1 PTCHD1 PTGR1 PTK2B PTPN13 PTPN5 PTPRC PTPRK PTPRO PVALB PWWP3B PXDC1 QKI QPCT RAB11FIP3 RAB14 RAB1A RAB27B RAB29 RAB39B RAB6B RAB8A RALGDS RAMP1 RAN RANBP9 RAP2C RAPH1 RASA1 RASGRF2 RASGRP3 RASL12 RBFOX1 RBFOX2 RBM25 RBM3 RBMS3 RBP4 RBPMS RECQL REEP1 REEP5 RELL1 REPS2 RESF1 RFFL RFTN1 RFX4 RGMB RGS1 RGS14 RGS4 RGS7 RHBDD2 RHPN2 RIGI RIOK3 RIT2 RNASEL RNF114 RNF128 RNF135 RNF175 RNF19A RNF213 RNPC3 RPH3A RSAD2 RSL24D1 RSPO2 RTCA RTF1 RTN1 RUFY3 RXFP1 RYR2 S100A4 S100A6 S100A8 SAFB2 SALL1 SAMD4A SAMD9 SAMD9L SAMHD1 SAMSN1 SAT1 SATB2 SAV1 SCAF4 SCAMP1 SCARA3 SCG2 SCG5 SCN2A SCN2B SCN3B SCN4B SCOC SDR16C5 SEC22C SEC23A SEC24A SEC62 SELENOP SELPLG SEMA3E SEMA6A SEMA6B SERINC3 SERINC5 SERPINA1 SERPINA3 SERPINF1 SERPING1 SERPINI1 SERTM1 SEZ6L SFN SFRP2 SGK1 SGTB SH3GL2 SHISA5 SIGLEC1 SKAP2 SLA SLAIN1 SLAMF8 SLBP SLC12A2 SLC16A14 SLC17A7 SLC1A1 SLC1A2 SLC1A6 SLC25A12 SLC25A3 SLC25A32 SLC25A4 SLC25A40 SLC26A2 SLC2A3 SLC30A9 SLC32A1 SLC35D2 SLC38A1 SLC39A10 SLC39A12 SLC39A14 SLC44A1 SLC5A3 SLC60A1 SLC6A15 SLC7A5 SLC8A1 SLCO1A2 SLCO3A1 SLF1 SLFN11 SLFN5 SLITRK4 SLTM SMAD1 SMAP1 SMC3 SMCR8 SMIM43 SMS SMYD2 SNAP25 SNAP91 SNCA SNRNP48 SOCS3 SP100 SP110 SPHKAP SPIN3 SPTBN1 SRD5A1 SRGN SRPK2 SST SSTR1 SSX2IP ST18 ST6GALNAC5 STAB1 STAG2 STAMBPL1 STAT1 STAT2 STAT4 STMN2 STON2 STS STXBP1 STYK1 SUB1 SUCLA2 SUSD6 SV2B SVOP SWAP70 SYBU SYN1 SYN2 SYNE1 SYNJ1 SYNPR SYT1 SYT4 SYTL4 TAC1 TAF9 TAGLN3 TANK TAP1 TAPT1 TBC1D30 TBC1D9 TBR1 TCEAL7 TCF12 TCF4 TCF7L2 TCIRG1 TEAD1 TET2 TF TGFBR3 THEMIS THEMIS2 TIMM17A TIMP1 TIMP2 TJP2 TM4SF1 TM4SF18 TM6SF1 TMCC3 TMED10 TMEM123 TMEM132D TMEM140 TMEM144 TMEM14A TMEM14B TMEM151B TMEM183A TMEM35A TMEM70 TMEM97 TMX1 TMX4 TNFAIP3 TNFAIP8 TNFRSF1B TNFSF10 TNFSF13B TNIP2 TNRC6B TNS3 TOB1 TOMM20 TOP6BL TP53INP1 TPD52 TPD52L2 TPI1 TRA2A TRAM1 TRAPPC10 TRAPPC6B TREX1 TRHDE TRIM11 TRIM14 TRIM21 TRIM22 TRIM25 TRIM28 TRIM37 TRIM56 TRIM59 TRIM69 TRO TSNAX TSPAN5 TSPO TTBK2 TTC19 TUBA4A TUBB TUBB2A TUBB3 TUBB4B TUSC3 TXNDC9 TXNIP TYMP TYRO3 TYROBP UBE2B UBE2D3 UBE2K UBE2N UBE2T UBE2V2 UBLCP1 UBR3 UBXN7 UCHL1 UCHL5 UGCG UGP2 UGT8 UNC13C UNC5D UNC80 UQCRC2 USP18 USP34 USP38 VAMP1 VCAM1 VDAC1 VDAC3 VIP VPS13C VPS36 VPS50 VSNL1 VSTM2A WARS1 WDR17 WDR7 WIPF1 WLS WNK1 WWTR1 XAF1 XK YAP1 YWHAB YWHAE YWHAG YWHAH YWHAZ ZBTB18 ZC3HAV1 ZCCHC2 ZCCHC24 ZDHHC23 ZEB2 ZFP36L1 ZFP36L2 ZMYM2 ZMYM5 ZNF25 ZNF302 ZNF365 ZNF385B ZNF638 ZNF708 ZNF785 ZNF808

Column: mmc3.xlsx-Table_2D-Supplementary_Data_2D_HIV_vs_HIV_HAND
Genes (380): A3GALT2 ABCB7 ABHD3 ACTN4 ACVR2B ADAM22 AFF4 AGRN AKAP13 AKNA ANKRD33 ANKS1A ANXA11 AQP1 ARAP2 ARHGAP4 ARHGAP45 ARHGEF7 ARPP21 ATG12 ATOSA ATOSB ATP2A2 ATP2B1 ATP2B4 ATP8A2 ATRN ATXN3 B4GALT5 BAG4 BAK1 BCL7C BCLAF3 BGN BRD4 BRINP3 BRSK2 C17orf75 C1QL1 CAB39 CACNA1C CALD1 CANX CAPS CARD9 CASKIN2 CASP8AP2 CCAR1 CCDC47 CCDC6 CCL8 CCN2 CCND1 CCS CCSER2 CCT2 CCT8 CD302 CD46 CDC14B CDCA7L CDK11A CEMIP CEP164 CFB CHST6 CLCN7 CLIP4 CNIH1 CNNM3 CNTN3 COG3 COL20A1 CPEB4 CPNE8 CPSF4 CRBN CUEDC1 CYBC1 CYLD CYP1B1 CYP26B1 CYTH4 DCBLD1 DCP2 DDX3X DDX47 DDX6 DEF6 DENND4C DHX29 DIRAS2 DLC1 DNAAF4 DNAJA4 DOCK9 DPM1 DPP9 DPYSL2 DSEL DUSP14 EFNB2 EHD4 EIF5 EML3 EPHA4 ERBB4 ETS2 FAAP100 FADS2 FAM234A FAM50A FAM8A1 FASTKD2 FBXO21 FBXO33 FBXO34 FBXW11 FLNA FNBP1L FSTL3 FYTTD1 FZD3 GAA GAL3ST4 GDPD3 GJB2 GJB6 GLIPR2 GLRB GLS GLUL GMIP GMNN GNL3L GNPNAT1 GOLIM4 GOLPH3 GPC1 GSDMD GSK3B HBB HEATR5B HECTD2 HECW2 HEXD HNRNPDL HOOK3 HSD11B1 HSD17B6 HSP90AA1 HSPH1 IFI35 IFNAR2 IGSF6 IRAK1BP1 IRF1 ITM2B ITPR1 IZUMO4 JOSD2 KAT6B KBTBD4 KCNN3 KIF3C KLF9 KPNA3 LAMC3 LGI1 LGI4 LSM11 LYL1 M6PR MAGEE1 MAGOH MAMDC2 MAP2K1 MAP2K4 MAP3K11 MAP4 MATCAP2 METRN MINDY1 MLXIPL MNAT1 MOBP MOV10 MRFAP1 MRPL49 MST1 MTCP1 MTF2 MTM1 MTMR12 MUC1 MXD1 MYO5C MYO9B MYOM1 N4BP2 NADSYN1 NAGLU NAPG NBPF9 NCEH1 NCKAP5L NCLN NEK11 NELFA NFIC NFKBIZ NGDN NOAZFP NOL4 NPY1R NR3C2 NRDE2 NTNG2 NUFIP2 NUP188 OSBPL5 PA2G4 PABPC5 PACSIN3 PARP10 PARP12 PBX1 PCDH10 PCNX3 PCSK4 PDE9A PDP1 PELI2 PGAP6 PHF20L1 PHKB PHYHIPL PIAS4 PIEZO1 PIGQ PKN1 PLA2G4A PLAAT4 PLCD3 PLEKHA4 PLEKHO2 PLPP1 PLS3 PLXNB1 PLXND1 POU2F2 PPAT PPFIBP1 PPIG PPP1R12A PPP3CA PROX1 PSMD6 PTDSS2 RAB3IP RAD21 RAP2A RCVRN RDH11 RECQL5 RENBP RNF141 RNF166 RNF19A RORB RPS6KA1 RRAS2 RRBP1 RTN1 RUNDC1 RYBP SBNO2 SCG3 SCML1 SCN1A SCNN1D SEC31A SELENOI SELENON SEMA3A SFMBT2 SIDT1 SIGIRR SLC11A2 SLC12A8 SLC12A9 SLC25A29 SLC27A1 SLC35D4 SLC35F1 SLC38A3 SLC39A8 SLX4IP SNRK SNX22 SNX27 SORBS1 SOSTDC1 SPARCL1 SPATA13 SPHK2 SPIN1 SPRED1 SPTBN1 SREBF1 SRGAP1 SRPK1 SRPRA ST7 STAB1 STAT1 STAT2 STK38L SUGT1 SUN1 SYMPK SYNJ2BP SZT2 TACC1 TAF2 TAOK1 TBX2 TDRD9 TECPR2 TFAM TGFBRAP1 TIAM1 TM2D2 TMCC2 TMED7 TMEM222 TMEM25 TMTC1 TMUB1 TNFRSF14 TP53I13 TPD52L1 TRABD TSPYL1 TSPYL4 TTC14 TTYH1 TUBE1 TUBGCP6 TVP23B TYW3 UBA7 UBE3C UGGT1 UPF3A USF2 USP9X USPL1 VAPB WDR26 WDR33 WDR81 WHAMM YARS2 YWHAB ZBTB47 ZFAND5 ZFP91 ZNF10 ZNF143 ZNF148 ZNF205 ZNF365 ZNF524 ZNF562 ZNF615 ZNF641 ZNF644 ZRANB1 ZSCAN31
